Paper: PMC10599805 (part 10 of 18)
Gene lists read by software from the paper's tables and supplementary files (Rummagene). Names were converted to human gene symbols, whatever the organism studied; row order is not kept.

Column: res-133-791-s002.xlsx-Hybrid_I-II_Myonuceli_Markers-PAD
Genes (1554): FLNC, TRIM38, MPPE1, SLC25A21, BLVRB, FMNL2, RERG, SCGB2B2, CDH13, HK1, LIN52, GPD1, LRRN3, CREBRF, IPO7, SORCS2, RPS15, GHR, ASCC2, NRF1, ZNF43, CEMIP, SPMIP1, DNM1L, EXOSC7, KLHL7, XYLT1, NSUN6, RPL23A, BIVM, ATP1B4, CTNNA3, TM6SF1, PARD3B, SLC24A3, ZNF561, CPD, ABCC9, RUNX1T1, PACRG, SPRTN, ELF1, ABCA5, RBFOX1, GOLM1, MT-ND4L, BICD1, ZC3H7A, SMAP1, RBM20, SPAG16, SLC4A7, SPAG9, SFXN1, CCZ1B, SCN3B, RPL30, AGAP1, BABAM2, CDRT4, TPM1, NDUFA9, TMEM62, RNMT, CES3, GTF2IRD1, POPDC3, ANKRD52, ZNF280D, RPS25, PPP1R1C, TAS1R1, SMARCAD1, RIN2, MAST2, RPL27A, SLC28A1, GLCCI1, PFN2, IBTK, UNC45B, RPA3, FUS, TLK1, IQCK, HMOX1, FLRT2, ART3, MYH6, NARS2, LMOD2, KLHL30, MACF1, DGKD, SEPTIN9, USP21, RAB11FIP3, SLC10A7, RPL10, MCRIP1, HIVEP1, SLC16A7, UBR1, FAU, SEC24A, GTF2H3, TNS3, LSMEM1, CHCHD10, PARD3, CEP68, RPS3, TSPAN8, TMEM131L, TPM2, SEMA3C, SUPT3H, HACD3, GIPC2, ATP6V1H, AHCYL2, KCNQ5, KDM2B, AAK1, MANBA, UQCRC1, RAB7A, SAMD4A, MCU, SRSF7, TNNI2, ST3GAL6, AAMDC, ABCB4, KANK1, UBTD1, HSPB1, IGFN1, SLCO5A1, OXNAD1, GRIK1, FNDC3B, ME1, KCTD8, RAD54L, PTCD3, FAM53B, MICOS10, FOXP1, RBL1, CCDC63, FNBP1L, CA3, GLIS3, USP2, PKP4, LNPEP, AFDN, ITGAM, PPP1R9A, PSTPIP2, RSU1, GAPDH, MYO5A, FBXW7, KIAA1217, PTPRJ, NSD2, ATP2A1, FHOD3, FBXO40, SEMA6D, RAF1, TNNT1, BCL2, DYRK1A, MIDN, PPP3CC, RPL32, WDPCP, FNBP1, HADH, HAPLN3, FOXN3, CTBP2, DIS3L2, FBXO11, ABLIM1, HACD1, AHCYL1, MRPL14, CASQ2, ADSS1, ZNF441, KCP, EIF2S2, TBC1D22B, ATP5F1B, PLIN2, RPS26, PTPRQ, PERM1, EEF1G, CDK17, PRR16, NCAM1, PCYT1A, MYBPC2, NIPSNAP2, UQCRFS1, ZNF48, SEC13, PNN, ZNF146, KLF9, PLA2G12A, CDK14, INO80D, PRKCQ, ANKAR, NDUFB3, JARID2, ZMIZ1, ACOT11, MTA3, TBC1D4, NCOR2, LSS, ASH1L, UBB, MT-ATP6, GOLGA8A, COL4A5, IDE, SCP2, SEMA6A, ZNF274, PAM, NRG2, ZNF254, NXN, TTC7A, RIOK3, MTHFD1, CADM2, NME7, DAB1, CCNC, SFXN2, TOB2, ACTG1, DENND5B, CYC1, CGGBP1, SLC35D1, DNAJB5, RPS27, PATJ, SNX21, NSMAF, DIAPH2, CHRND, PPARD, PPP1R12A, SCCPDH, SLC3A1, C10orf71, DOCK10, DNAJA4, CASTOR2, SPIRE1, SLC20A2, DAP3, PLPP1, TSPAN7, RPS18, IFT81, ARHGEF6, NR1D2, ST3GAL3, SLC44A2, TMF1, NFATC3, RPS28, MT-ND3, MED13L, NEK10, CPED1, RHOBTB1, B4GALT5, AIG1, CLOCK, ID1, SESN1, ZC3H12C, HS6ST3, ZNF138, KCNIP4, UTY, SPEN, TNFRSF1A, A2M, CCDC59, MAMDC2, STIM1, NUP98, FAM110B, ERBB4, RASA4B, SCMH1, BKGD, CCDC171, HDGFL3, OSBPL1A, NRG4, PHYH, SYCP3, PPP1R12B, ZNF680, TRIM23, RPL22, CISD1, LIMK1, PKM, PAX3, UFSP2, KNOP1, LCOR, TLN2, ANGPT1, NRAP, ALPK2, ETF1, ADCY9, SUGCT, DTNA, MGST2, MYCBP2, USP54, TPT1, RPL23, RPS5, RUNX1, MBD6, NGLY1, SYPL2, NISCH, SRL, FBXO10, IKZF2, CC2D2A, CDC42BPA, ZFAND3, CFAP61, ARMC2, SLC22A3, MPV17, GSE1, ARMCX4, SPOCK1, ARIH1, NPAS3, SH3D19, DDX5, PJVK, SMYD1, SLC25A34, CPEB3, KBTBD12, EML4, SLC9A1, FABP3, IP6K1, RARB, KLHL29, NKAP, CERS5, FILIP1L, SLC25A36, DZIP3, PHACTR4, CKM, CADM1, FTCDNL1, LRRC8D, MYL2, KLRD1, HS2ST1, RASSF5, UMAD1, MICU3, TTLL11, CREB1, DOK5, SOS1, IQGAP1, TMLHE, GBX1, CHN1, LMNA, COQ8A, STK33, MRPS9, ZNF148, FBXW4, TAF3, TRIM54, GREB1, PARVB, SMTNL2, NPHP1, HOOK2, ABI2, ZDHHC14, SFMBT1, URI1, ENGASE, SLC44A1, PPP1R3A, AQP7, KIAA0408, TFPI, EXOC4, CPSF4, HECTD1, LRRC7, ESR2, NDUFB10, NASP, HSDL2, CMSS1, COX7A1, PPIP5K2, LPP, NFIC, LRP1B, ITGAV, RTN4IP1, RAB11A, CYTH1, HEXA, SPRYD7, GBF1, CEP83, RPL34, FGD4, HYAL4, ATG10, ABTB2, CEPT1, ZCCHC9, NFAT5, MAK, RPS29, SOX6, GOLIM4, DNAAF9, ANXA11, UACA, AASS, YWHAG, CACNB4, ACYP2, PHKG1, HINT1, DPF3, INPP4B, MTSS1, FRAS1, CFL2, SLC41A1, SACS, NDUFB11, MYOM3, ANK2, ATP1B1, PLCL2, ZNF197, TBC1D5, IL12RB2, TNIK, KTN1, PYGM, RTN4, SLC60A2, PRKCE, LAMA2, TEF, SLC9A8, MYL3, FAM151A, ACTN2, CYSTM1, SLC25A25, STARD13, RGMA, LCLAT1, ACSS1, GREB1L, TPD52L1, TXLNB, SVIP, ARHGAP29, RUNX2, OCIAD1, CDNF, CELF2, USP24, ZNRF3, TBC1D23, MDH1, PHF14, TOP1, SLC22A31, GLRX, HSPB6, RBMS3, MROH7, ATP5F1D, RPL26, NFIB, SNTB1, TRIM72, FHIP2A, AKAP6, TFDP2, RNLS, GLCE, CREB5, PALMD, ABI3BP, ACSS3, SLC11A2, UQCRB, ZNF780B, TBX15, AKAP13, MYL6B, NKAIN3, TNNI1, STK40, CUEDC1, CDK8, ASB10, LRIG1, TTN, SANBR, ELL2, TEP1, SLC7A6, PKD2L2, MAP3K12, ALMS1, ANKRD23, ACSL6, PCBP2, PPM1K, AUTS2, IER5, DEPTOR, IFT43, MACROH2A2, KCND3, KLHL40, STRADB, CNGB3, SLC25A28, MAPK8, SLC1A3, PPARGC1A, SORBS1, SLC27A1, FGGY, MAP3K5, PER1, TMEM150A, TRMT11, ERO1B, IQCH, PCCA, MAP1LC3B, HADHB, CALD1, SUCLA2, PPP2R3A, DENND1B, TULP4, MYL11, EXT1, STOX2, SIX1, MET, ARHGEF18, AKAP1, PLXNA4, PTPN9, MTTP, RPL37A, LMBRD1, PDLIM1, SDC4, SIRT5, FGFR1, RPS11, APBB2, LMOD3, BTBD9, TP63, OGA, PLEKHM3, P4HA1, CNTFR, SPRED2, CORO1C, RRAD, TAOK3, EEF1A1, ZEB2, CCDC198, ROCK2, COL4A3, TDRD3, ANTXR2, ATP5F1A, SMPX, MPP7, TERF2IP, TBL1X, COX7C, HERPUD1, VPS13A, COX8A, YAE1, CHKA, ARB2A, LPL, FOXO1, BACH1, MT-ND5, RPL35, RAB11FIP2, RPL13, RFTN1, C14orf39, NDUFB9, SPATS2L, TAFA2, LRP4, TTC39B, RPS6KA2, RAP2A, PDE4D, NOCT, TMEM164, MRPL33, ARID2, GAB1, CHP1, NUP210L, TMEM131, CRYAB, FAF2, PARP6, GTF2I, PLEC, ATP8B1, ERRFI1, RTN3, TBCK, MINDY3, HDAC8, FMR1, SOBP, ASCC3, RPL21, MCF2L2, GADL1, RBKS, EPS15, SLC25A4, MAT2A, CSRP3, ZFHX4, SYNE1, TMEM245, CCR3, ASTN2, CRK, TOGARAM2, ITGB6, LYPLAL1, RIPOR2, AHI1, CDC42EP3, ATP6V1C1, TRAPPC9, SLC36A2, KLF13, NR4A3, HERC1, EPHX1, CRADD, ASB18, WDR37, TSPAN3, RCAN2, RPL41, VRK2, ARHGAP6, LRRC39, MBTD1, STAG3, CMYA5, MAPRE2, TPM3, KALRN, MRNIP, ABCB7, PSIP1, CEP250, SF1, ASB15, GPD1L, CYP2J2, GATAD2A, MITF, BTG2, CNNM1, HS6ST1, SBK1, LRRTM3, SPATS2, PDE7B, HMG20A, PRKD3, SMC6, GLIPR1L1, ITIH6, MYL1, ARPP21, RPL35A, ENAH, SPPL2A, CCDC91, COX5B, KARS1, PLGRKT, ACSL1, MYOM1, TARBP1, SHLD2, PEBP4, SYT2, NFXL1, AIMP1, ESRRB, SSH2, CAMKMT, MNAT1, BACH2, ZNF33A, TAF2, SIN3A, LTBP1, IL1R1, RAPH1, PADI2, WLS, WASL, JUNB, GPATCH2L, QKI, ZNF609, MLIP, MT-ND1, GULP1, COL10A1, CLIP4, C1QTNF7, KANTR, HOPX, CCSER2, CDC50A, CCDC7, ENOX1, DRC8, SETD2, SCARB2, ARHGAP42, FTH1, UBC, BLCAP, PRICKLE1, PREX1, MRPS7, PRRX1, SEPTIN1, UBAC2, KIAA1958, USO1, MT-ATP8, QRSL1, HDAC5, IGFBP5, FDFT1, COL13A1, WIPI1, KMT2D, PPP1R3C, EEF1B2, NKAIN2, TYW1B, PPTC7, UBE2R2, MYH7, H3-3B, TNNC1, MRTFA, SMARCC1, FBXO32, RPL18A, SFMBT2, NR3C2, GRIP2, DPYSL3, ADAMTS9, IFRD1, NDUFB8, FASTKD1, OPA1, CNST, ADAMTS19, TMTC1, SQOR, HES1, RBMX, CLIP1, WIPF3, ZNF721, ATP5PF, NCEH1, G3BP2, MYLK3, MAOB, MROH8, MGMT, PTPRG, TXNDC11, BCL6, COPS2, RPL37, SH3RF2, SLC16A4, BAG3, WAPL, EIF4E2, ME3, TBC1D8, HOMER2, LGI1, WNT9A, DNAJB6, PRKCA, MAGED1, KMT2E, MYOT, BICC1, ZFP64, FOCAD, ARX, NFIA, TRIO, SKIL, VPS50, SMC5, PGCKA1, NOP58, TMEM150B, SGCD, MAML3, FAM181A, PPP1R13B, UBE2E2, ZNF608, STAT3, COLQ, COX4I1, PPP1R2, MPC1, ATP1A2, GNA12, CNNM4, EXOG, MRPL42, RPL7, AFAP1L1, MYOZ2, NCOA3, RPL8, CBR4, STAU2, MB, ARHGAP24, SF3A3, USP13, COX20, ACADM, RASA4, FBXL17, ARHGEF10L, MAP2K6, ACTA1, VSIG10, VPS72, PCSK6, RDX, RALGPS1, NR4A1, SKIC3, DNMBP, CEP112, AMOTL1, TGFB3, PLS3, ASB5, TMEM41B, RALY, FSD2, DAPK3, MCL1, GABPB2, DCAF6, TMEM106B, ICE2, USP9Y, B3GNT5, MPDZ, PCMTD1, HIBADH, SSBP2, IL6R, PIK3CB, IGSF11, FNDC3A, SDHD, ATOH8, LRRK2, ANK3, WAC, TMEM120B, KMT5B, PLCL1, ANGPT2, HPSE2, TFCP2, ATXN10, SLC25A30, MT1X, NAALADL2, NEDD4, RBFOX2, HECTD2, ACSS2, TMEM178B, CLIC5, SAT1, RBM23, KLHL41, NDUFS2, PPIA, DUSP1, RYR3, CTNNA1, STK38, TMEM65, ABCG1, LRBA, TENT5A, FOSL2, ATP2C1, PCGF5, SLC38A2, YWHAQ, GBE1, ENPEP, RPL15, TTLL7, NFKBIA, KLF12, COX10, CLYBL, CRYBG3, C1orf21, PSMA2, ZNF423, SMCO1, RPL10A, N4BP2L2, UQCR10, TCAP, RPL18, AKAP8, G0S2, SCNM1, XIRP2, ASB14, LDB3, TCF4, CPVL, IGF1R, RIF1, HFM1, VWA8, MAPK8IP3, HEMK1, PDS5A, TNNT3, HIVEP3, RNF213, HDDC2, CHPT1, SH3RF3, ETFDH, AGL, MYH2, ITM2B, RNF11, KATNAL2, SPDYE21, RAPGEF1, WDR41, SERGEF, TRIM2, SPIDR, ADK, ETS2, JAK2, TMEM108, PLCD4, KIAA1671, RPS20, ALK, ANKS1B, SLC43A2, RPS27A, DDAH1, CEP128, ATP6V1F, BCAR1, TOMM7, RPS15A, SUMF1, TRAPPC12, LARGE1, VPS13D, TRA2B, DLGAP4, ADAMTS17, PPFIBP1, FHIT, MTUS1, MLYCD, TECPR2, MYH1, DES, HMGN3, NRP1, MYOM2, QDPR, CLUH, EXOC6, PIK3R3, RIGI, YBX3, UGP2, ABRA, SMAD3, LRMDA, ESRRG, PLAA, RTTN, BTF3, ESRRA, XPO1, OBSCN, EPB41L5, SSPN, FAM168A, ZNRF1, ST3GAL2, FKBP5, MMP2, LATS2, INSL6, NDUFA1, STRIT1, MT-ND4, EPB41, PDZRN3, RREB1, SLC2A11, ZNF385B, TNNC2, CHCHD3, STRN3, PIBF1, UGGT2, ARHGEF3, AIFM2, BANP, RPS24, ADAMTSL4, CDR2, TMA7, CAT, RERE, PPARA, RPL31, AGTPBP1, NEXN, ANKRD39, NEDD1, UBXN2B, MICU1, KCNMA1, CCN1, PCNX1, VGLL4, PDE4B, RPS16, MYH7B, CDKAL1, QTMAN, EGFR, RNF146, AIFM1, COQ10A, VPS13C, AFG2A, PIK3R1, BDH1, EMC10, DOCK4, MAGI2, PDE5A, NMRK2, HS3ST5, KLHDC3, SLN, SLC16A10, KAZN, RASGRP3, REEP1, NHLRC2, RPS12, DNAJC10, ZNF490, LGR5, SIL1, CACNB2, IER2, MYBPC1, VPS41, AHDC1, RICTOR, BCO2, EGLN1, DPYD, BCKDHB, HEATR5B, PPP3CB, BAZ1A, SAMD8, LRRC38, JUN, PFKM, ANO5, NIBAN1, GPD2, DHRSX, DNM3, CKMT2, AZIN1, MEF2D, CHST11, RPL9, NAA35, TGFBR3, RPL19, COXFA4, SNN, EIF1AX, CROT, WDR20, XPO4, CAMK2D, ZFYVE9, LAPTM4B, ATAD1, HEXIM1, CFLAR, SLC25A12, ABLIM2, CMPK1, RPL28, UBR4, DTD1, MT-CYB, RHOBTB3, NSF, SULF2, SMTNL1, SLC25A41, KCMF1, ALPK3, SRA1, HIF1A, BRAF, RPRD2, PPFIA4, CYP3A7, CEP70, HIBCH, VIPR2, CMC1, RPS19, SLC25A20, PPM1D, SRPK2, DTWD2, RPLP1, CRIM1, MEF2C, TENM3, MAP7D2, AUH, ZBTB16, DNAAF4, THRB, HIGD1C, AFG1L, HERC4, CCNK, JDP2, SLC49A4, PPP1CB, PPM1L, GABRR2, SFTPD, REV3L, KAT6A, SLC19A2, CPT1B, ATP8A1, SLC47A1, MAGI1, RPL11, CPLANE1, ARHGAP23, XIRP1, PFKFB3, MAP4K4, MAP3K14, MBNL2, IFITM10, DHRS7, SFXN4, PLXNA2, RNASEK, ZNF429, TMEM14B, DENND4C, ST3GAL1, MLLT10, C1orf52, MSH4, DPH6, DAPK2, VDAC3, SLC29A1, ATXN1, SQSTM1, RPS13, ERCC6, CTDSP2, ABCA6, TRPM3, PSMB1, ZNF462, NGDN, UNC13C, BRMS1L, ANAPC10, IP6K3, BCAR3, NDUFS4, FANCC, LDLRAD4, GPR156, ABCA10, ZNF710, NEDD4L, F5, ESR1, HDAC9, COLGALT2, FRY, PACS1, RASSF8, KDM4C, PANK1, GRAMD2B, LIFR, RPS3A, CBL, HEATR4, CCNL1, IKBKB, EIF4G3, RPL39, ATP2A2, PPFIA2, RABEPK, PTEN, SLC22A4, TNRC18, FOXP2, EVI2B, TEAD4, BMPR1B, MYL12A, NT5DC1, PGAM2, BLTP1, NT5C2, FGD6, MACROD2, RPL12, CRY2, STK3, LMO7, SLC30A9, CDIN1, DNAJC1, ABCC1, SIPA1L3, UQCR11, PPP1R27, JAK1, LRRC23, SLC35F4, ANO6, KLF10, AFF4, NAA30, MT-ND2, MAN1C1, SSH1, CD63, TMEM135, NCOA2, R3HDM2, GAREM1, RPS23, EML1, R3HDM1, COX6B1, RFX3, TRIP4, POLR2A, KLHL8, THSD4, UFL1, MDM2, PROX1, RPS4X, KCNQ4, CACNA2D1, MAP3K19, PTPRK, NEURL4, SLC22A5, TTC23, KATNA1, MYH11, CD36, AEBP2, RPS21, PALLD, PMP22, MIA2, SGMS1, PTGES3, ACADVL, TMEM182, DECR1, POPDC2, SMYD3, SCYL3, WDFY3, KCNN3, USP6, FGF13, DOCK3, ADGRA3, PTPN3, AMD1, ERCC6L2, RPS6KA5, RPS7, ATOSA, ACACA, RPLP0, RPS2, CLASP2, ANKH, ZMYND8, ARHGAP10, ZFX, NEB, FEZ2, MIPOL1, MGA, EFL1, LUC7L2, DEGS1, RPL13A, ARHGAP12, MT-CO3, SORT1, KMT2C, FARP2, WWP1, DNAJC19, C2CD5, MT-CO2, EGR1, PKIA, PPME1, SUCLG2, PKIG, MT-CO1, TPI1, DST, FOS, UBAP1, RPS14, KLHL31, PDK2, MTAP, ANOS1, TEX2, UNC5D, SRSF4, ZDHHC3, TET1, SGK3, RAVER2, KRABD4, SLC35F5, ANKRD2, FAM13C, PHLPP2, PLCB1, CPEB4, SMIM8, DCBLD2, COG5, PER3, ZFP36, GNPTAB, TMEM117, WNK2, TESK2, BMP2K, HMGN2, AKAP9, MAPT, PABPC4, SMG1, AOPEP, TECRL, FNIP1, NREP, MAPKAPK2, MFGE8, RFC1, NR2C2, IMMP2L, PRKG1, IGF2R, ENO3, TCF7L1, PBX1, FYCO1, RPL38, KIF26B, COMMD10, ASPH, NNT, PTPN4, MYO1E, MAFG, ETFB, RNF157, FNIP2, HSPB3, FILIP1, ZNF706, TAF1D, PDK4, HSD17B4, SGCG, CUX1, SLC9C2, AGBL1, NFE2L2, PMS1, UBE2D1, KIF1B, NFATC2, SIRAL2, PFKFB2, LY75, SPOP, NRIP1, COX6A2, TBC1D1, SLC12A6, PRKAA1, GOT1, HADHA, ANKRD1, NDUFB7, MLLT3, KCNB1, OTUD1, TRIM13, RNF220, RPL29, NDUFA10, TFRC, IRF2, GAB2, CNNM3, GAS2, GLUL, BLTP3B, OTOGL, BEST3, HSPB8, SLC25A24, SLC7A6OS, PDLIM3

Column: res-133-791-s002.xlsx-Hybrid_I-II_Myonuceli_Markers-Unnamed_17
Genes (1545): TBC1D8, RPS28, MRPS7, MET, LRRN3, TOMM7, CAMK2D, ITGAM, ATG10, TESK2, PPTC7, PPP1R9A, PPM1L, ST3GAL3, RDX, ERO1B, APBB2, HIF1A, PARD3B, FGFR1, MAGED1, RPS15, PIK3R3, KLHDC3, LPP, R3HDM1, CCDC91, SEMA6D, COX6B1, MYO1E, DOCK3, TMEM135, CRK, LTBP1, UBE2R2, HSPB6, LRP4, CCDC198, JARID2, IDE, DIS3L2, CRY2, ANK2, HSPB3, ID1, QRSL1, RIPOR2, ANGPT1, CYP2J2, LMNA, PRKCE, SPRYD7, BAG3, CEP70, AMD1, ASCC2, R3HDM2, KIF1B, SIL1, SACS, RPL37A, DAB1, TFRC, B3GNT5, CFL2, FNDC3A, SGCD, NDUFA1, LAMA2, ARHGEF10L, XPO4, FMNL2, RBL1, WIPI1, SQSTM1, ST3GAL2, FHIT, BLCAP, MMP2, COQ10A, DENND4C, ATP5F1A, VPS13D, PLCL2, PLAA, CDR2, MT-ND2, UMAD1, KCP, RICTOR, ENO3, WLS, MT-CYB, SSBP2, GIPC2, KMT2C, NARS2, ASB5, SLC25A25, GADL1, MTUS1, ANKRD2, SRL, PRKAA1, HMG20A, FOXP1, ATP5PF, MT-ND3, NHLRC2, CHRND, TEF, ZFHX4, GTF2H3, SGCG, HDAC8, ANKRD39, NKAP, RUNX1, BTG2, SLC44A2, UBTD1, RPL13A, COX8A, ZDHHC3, ESRRA, UQCRFS1, TSPAN3, TBL1X, ART3, USP9Y, AOPEP, SMC5, PKIG, EIF4G3, HEATR4, ZNF148, DDAH1, ADSS1, SIRAL2, RPS24, STOX2, MSH4, SCMH1, C1orf21, CLIP1, RBKS, CES3, FBXO10, MYOM1, TPT1, ASB14, AUH, PHKG1, STAG3, P4HA1, PHYH, ZFYVE9, DNAAF9, IGFBP5, PREX1, KCMF1, RAB11A, HAPLN3, CREB5, TMEM120B, IKBKB, KALRN, MGMT, PPARD, POPDC3, JDP2, ALK, GLCE, UBR4, MTSS1, BICC1, CRYBG3, YWHAQ, VPS72, CA3, TPI1, KIF26B, PKIA, ABCC9, PTPN9, UTY, TRMT11, GRAMD2B, AHCYL1, CDKAL1, C14orf39, RPRD2, AHCYL2, PDLIM3, VDAC3, KLF12, ATP1B4, KNOP1, EML1, ACSL1, SLC27A1, ATP6V1F, WAPL, BCAR3, RTN4IP1, RIN2, PATJ, PPM1D, MAPK8IP3, RPL15, DHRSX, SOX6, NGDN, SCYL3, GULP1, TMEM62, GOT1, PGCKA1, AMOTL1, PTEN, PER1, JAK2, COG5, TNS3, CACNB2, SLC22A4, DPF3, COL10A1, TEX2, CHCHD3, SPIDR, RREB1, KATNA1, ZNF609, RPS21, HMGN2, SLC60A2, LIFR, TMEM164, MYOT, PAX3, ZNF138, NMRK2, FAM53B, RPL8, RAP2A, CACNA2D1, TMF1, FAM181A, PANK1, SNX21, RAB11FIP3, HADHB, TRIO, ATP8B1, HEXA, ST3GAL6, ELL2, CSRP3, TCF7L1, MIDN, TBCK, CEPT1, NEDD1, LRRC39, UBE2E2, URI1, SPRED2, KLF9, MLLT3, MAOB, COX4I1, TRIM2, KLHL41, INO80D, NT5C2, ANXA11, HDAC5, DNAJA4, SMARCC1, CPLANE1, MAP7D2, PLPP1, RBM23, RPL21, HOOK2, MAP2K6, AFG1L, RNASEK, HIBADH, PLIN2, HDAC9, CKM, MYH7B, ASH1L, HINT1, FYCO1, ACACA, MIPOL1, TRIP4, CLIP4, BCAR1, NFAT5, RPS6KA2, GAS2, MEF2C, PLCB1, VPS13C, CLUH, CCNC, ERCC6, CMSS1, DEPTOR, ANTXR2, CMPK1, NRP1, KIAA1217, RASGRP3, ACADVL, ARHGEF18, RIGI, UFSP2, ZC3H12C, PACRG, RPS5, NEXN, FAU, PNN, MDM2, LMBRD1, CDRT4, CERS5, RPL34, COL4A3, KCNIP4, PKD2L2, HERC4, NPAS3, WDR37, COLQ, SLC25A28, SPIRE1, TMEM117, MAGI2, ASTN2, TSPAN7, CYP3A7, MRPL33, HADHA, PPP1R12A, NR4A1, AKAP9, KCNQ4, INSL6, TTLL7, ZNF441, PPP1R3C, UBC, TECRL, PDS5A, BLTP3B, RNF213, KLF13, DYRK1A, DLGAP4, UQCRB, GAB2, MPPE1, SLN, PLCL1, FTH1, BEST3, GOLGA8A, MITF, IQCH, FBXO32, MINDY3, MRPL42, USP54, CDK8, NFIB, SMIM8, SNTB1, ATOH8, TBX15, BCL2, WDPCP, PPP1R1C, SLC7A6OS, TNIK, TEAD4, KCNB1, PAM, CISD1, SKIL, ATP2A1, NREP, RNF146, RNF220, AGL, CHPT1, GREB1, KLRD1, HS3ST5, MAPKAPK2, GREB1L, SETD2, SRPK2, NR4A3, ENPEP, CADM1, CCDC59, FGF13, PROX1, CNGB3, VIPR2, PHLPP2, ABRA, SEMA6A, DTWD2, FEZ2, MGA, MT-ND5, RFTN1, SGK3, CMYA5, CYTH1, DNAAF4, MGST2, NFKBIA, TERF2IP, UFL1, CDNF, GOLM1, FOCAD, OTUD1, GATAD2A, SLC25A30, LMO7, RPS15A, RPL10A, TOGARAM2, RNMT, MBD6, CACNB4, CRYAB, ACSS3, MYBPC2, CPEB3, TTC39B, WDR20, ZEB2, HERC1, ATXN1, PMP22, NRG4, SOBP, RGMA, IL1R1, UBB, ZNF385B, RIF1, RASSF8, GRIP2, CROT, PTPN3, RAVER2, SLC25A21, RALY, ACOT11, SLC22A3, ACADM, EEF1G, RPL35A, TXLNB, MAP3K5, ANKAR, F5, LARGE1, TNRC18, FABP3, HS2ST1, GSE1, RUNX1T1, RPA3, NCOR2, NDUFS4, TNNI1, MAP4K4, MCL1, TARBP1, PPFIA2, PTPRQ, RRAD, MYOZ2, MAT2A, ENAH, MT-CO1, BDH1, NASP, FOXO1, FBXO11, SH3D19, MYL1, HPSE2, NFE2L2, G0S2, TAF2, PPFIBP1, HACD3, ANK3, EPS15, CCDC7, PRKCA, DPYSL3, ZNF561, MIA2, KBTBD12, KTN1, HK1, ZNF721, ARHGEF6, EPB41, ATP2C1, SLC47A1, ANO5, FAM13C, G3BP2, GHR, CAT, SLC35D1, LSMEM1, BICD1, TECPR2, GBF1, OPA1, TCF4, UQCR10, NDUFB3, RERG, ACTA1, SUCLG2, TMEM131, TTLL11, HS6ST1, PDE7B, NEURL4, EEF1A1, MAPRE2, ASPH, HEATR5B, RAB11FIP2, TAF3, SRA1, ABCA6, RTN4, HOMER2, HEMK1, STK33, IKZF2, PPP1R3A, QTMAN, GLIPR1L1, NIBAN1, RPS11, MICU1, MAP1LC3B, MCF2L2, DOK5, SLC25A12, SRSF7, FUS, FAM168A, MLYCD, SORT1, PMS1, WASL, TFDP2, DUSP1, TBC1D23, BABAM2, FKBP5, JUNB, HFM1, MT-ATP8, TNNC1, NAA30, ARIH1, ETS2, GABPB2, PDE4B, AFAP1L1, CASQ2, ANGPT2, CDK17, KIAA0408, CPVL, GTF2I, MROH8, NDUFB10, LRRC23, NFATC2, FDFT1, ME3, INPP4B, CDK14, MAN1C1, CTDSP2, SCN3B, FSD2, LRP1B, IGF1R, MRPS9, RPLP1, ANAPC10, ACTG1, TDRD3, AAMDC, HACD1, BCL6, IFT81, PABPC4, ACSL6, MLIP, MPV17, NEK10, CHP1, MED13L, MAML3, TP63, SCARB2, KCNQ5, RPL39, ERRFI1, RPL23A, SEC13, BCKDHB, DTD1, FHOD3, SF1, N4BP2L2, HIVEP1, KAZN, RPL38, ELF1, FNIP2, FARP2, EGFR, ATP6V1C1, CMC1, TMEM178B, AFDN, TSPAN8, DNMBP, SPAG9, RPS27, MYLK3, NR1D2, SEPTIN9, TCAP, LRRC8D, RHOBTB3, PIBF1, MYOM2, MROH7, XIRP2, LRRC7, CHST11, DIAPH2, EGLN1, TULP4, SPRTN, LCLAT1, ANOS1, PLS3, PGAM2, EIF4E2, AFG2A, ATOSA, MICOS10, ATP1B1, ASB15, SLC24A3, COQ8A, LDLRAD4, WWP1, KDM2B, DAP3, LATS2, IL12RB2, SLC19A2, UQCR11, ACSS1, SIX1, HS6ST3, ARX, HECTD2, PIK3R1, MPP7, LRRC38, PSTPIP2, SORCS2, ATP1A2, MDH1, FILIP1, SLC44A1, C1orf52, MAPK8, TBC1D1, STK40, RPL27A, BRMS1L, PTGES3, SPOP, SMAP1, ATAD1, SIN3A, PPIA, SEMA3C, DTNA, BLVRB, TFPI, A2M, COLGALT2, RASA4B, PYGM, ADGRA3, PTPN4, SLC9C2, KIAA1671, LMOD2, HADH, LDB3, CKMT2, FLRT2, EXOC6, GRIK1, RNLS, CEP250, HMOX1, MYL2, WIPF3, PDK2, FASTKD1, SCGB2B2, SUCLA2, FAM151A, AKAP6, TNNI2, ETFDH, CCZ1B, GBX1, ZNF780B, NPHP1, CFAP61, SUPT3H, ABI2, STAT3, MYH2, DHRS7, AKAP8, AGAP1, ABCB7, SLC36A2, CEP83, PHACTR4, LRRK2, RPL30, GTF2IRD1, IL6R, NEB, PARD3, SLC49A4, NUP98, SEC24A, SFMBT2, TRIM23, LIMK1, DPYD, TGFB3, NDUFB7, CPD, CGGBP1, TLK1, RPL22, ZNF33A, RPS27A, ZNF680, WDR41, RBM20, AIMP1, ADAMTSL4, COX7A1, CHCHD10, CBR4, UGGT2, PPP3CB, FILIP1L, SGMS1, HYAL4, MBTD1, MTHFD1, DNAJC1, TMLHE, DZIP3, LRRTM3, MAK, PPP3CC, EEF1B2, GNA12, TRAPPC9, ATP5F1B, PERM1, MCRIP1, YAE1, COX7C, DOCK4, ITGAV, KMT5B, NDUFB8, COX6A2, MAGI1, KMT2E, SLC9A8, STIM1, UACA, ATP8A1, SLC9A1, TRA2B, RBMX, GAPDH, ABCG1, SMG1, C10orf71, BACH1, ETFB, RPL41, SPATS2L, ZNF254, RAPGEF1, NEDD4, CREB1, DDX5, SLC10A7, SLC20A2, IER2, EPHX1, NCOA3, KRABD4, MAP3K12, BMP2K, ZFX, TMEM41B, QKI, RPL18, DCBLD2, TRIM72, PCNX1, DNAJB5, RPL18A, FGD6, SLC11A2, GPR156, PDZRN3, PTPRK, FANCC, FOXP2, ZCCHC9, IER5, EXOC4, CNTFR, CLASP2, TMEM182, REEP1, SFXN1, MT-ND4, PFKM, NDUFS2, OCIAD1, SMYD1, BTF3, PARVB, USP13, SLC30A9, MTTP, PSMA2, CNNM3, FRY, CALD1, RBFOX1, NOCT, NRIP1, CEP68, TNNT1, RPS12, WAC, SIRT5, TMTC1, BANP, PDE4D, SVIP, EIF2S2, SLC29A1, LAPTM4B, HIGD1C, SYT2, B4GALT5, MYO5A, KATNAL2, LCOR, MTA3, TM6SF1, RAF1, ENOX1, ANKS1B, STAU2, SPAG16, ROCK2, MT-ND4L, CEP112, PCGF5, NUP210L, ABTB2, ABLIM1, PEBP4, CTNNA3, SANBR, TRIM54, IPO7, SLC41A1, PLEKHM3, RBFOX2, CAMKMT, ITGB6, ABI3BP, ALPK3, RALGPS1, DGKD, CUX1, LIN52, SFMBT1, MYH1, SBK1, AHDC1, GPD1L, HSPB8, MYOM3, BMPR1B, TOB2, RCAN2, KLHL8, TRIM38, ARHGAP10, MT-CO3, MAP3K19, SH3RF3, AIFM1, CCDC63, KMT2D, PRKD3, PLXNA2, FNBP1L, AHI1, NGLY1, WNK2, LY75, TMEM106B, DNM3, PALLD, UGP2, GABRR2, SLC25A20, EXT1, ZNF423, THSD4, ARHGAP24, TAF1D, ZNF146, SLC7A6, ZDHHC14, ARB2A, DOCK10, RSU1, GPD2, ERBB4, PSIP1, VSIG10, RNF157, CPT1B, MB, COX20, RYR3, RPL28, RPS23, PPP1CB, ZMIZ1, STRN3, UBAP1, XIRP1, RPL12, CCN1, RFX3, TMEM245, ATP2A2, RPS14, SLC25A34, IFRD1, TBC1D22B, BIVM, PACS1, POLR2A, SLC4A7, SAMD8, DNAJB6, SPOCK1, CRIM1, PPP1R13B, RAB7A, TPM2, HSD17B4, ABCA5, HSPB1, PLXNA4, CELF2, DPH6, LMOD3, OXNAD1, ESRRG, AGBL1, HDDC2, SSH2, IP6K1, ZFAND3, GLIS3, ANKRD23, PLCD4, OGA, OBSCN, SFXN2, SLC16A10, REV3L, GAB1, CEMIP, XYLT1, CCNL1, PPARA, RPS2, SAT1, RPS7, JUN, ANKRD52, MYL3, ZNF274, CNST, ST3GAL1, MYH6, COL4A5, NDUFA9, RPS4X, MT-ND1, COXFA4, TPD52L1, SIPA1L3, TGFBR3, KCTD8, PADI2, ETF1, GOLIM4, NFIC, MPC1, RPS26, PPM1K, SLCO5A1, ZNF48, RPL32, KLF10, VPS50, SLC16A4, NSUN6, RASA4, ITIH6, TXNDC11, WDFY3, KANK1, ESR1, RAD54L, TNFRSF1A, BLTP1, RNF11, ZMYND8, H3-3B, IGFN1, CHKA, ARHGAP12, DAPK3, ESR2, SYCP3, KCND3, COX10, MAFG, RPL37, ZNF710, PDK4, PPP1R27, COX5B, QDPR, NAA35, PCBP2, ARID2, AZIN1, CUEDC1, BAZ1A, PPME1, PPP2R3A, PPP1R12B, TAOK3, CADM2, COPS2, ACTN2, TOP1, RPS16, HOPX, NR2C2, AIFM2, CLOCK, KARS1, RPL19, PSMB1, IFT43, MT-ATP6, DNAJC10, MYH7, MNAT1, TMEM65, LUC7L2, POPDC2, FOXN3, HIVEP3, KCNN3, SLC22A5, CORO1C, JAK1, NRF1, USP2, NDUFB9, TMEM108, CNNM4, SDHD, COMMD10, SMYD3, MPDZ, CC2D2A, SRSF4, SLC25A36, SFXN4, AASS, KLHL31, PCMTD1, THRB, TEP1, ADCY9, IQGAP1, NDUFA10, MRTFA, RAPH1, MYL11, MYBPC1, SMAD3, PCYT1A, OSBPL1A, NSD2, FOSL2, NXN, SMTNL2, EML4, LGI1, FBXO40, DENND5B, MAMDC2, NME7, PPARGC1A, IP6K3, TENT5A, ADAMTS19, IMMP2L, CASTOR2, ARHGAP23, SULF2, PCCA, PKM, ERCC6L2, TMA7, ZNRF1, FNBP1, SKIC3, MYL12A, TPM1, HEXIM1, MACROD2, KLHL40, EXOSC7, NISCH, MRPL14, AGTPBP1, PPIP5K2, FBXW7, RPL9, SCNM1, SUMF1, HERPUD1, TNNC2, RUNX2, TTC7A, ASB18, FTCDNL1, PARP6, SLC35F4, PRRX1, RPS13, FMR1, RPL35, ZNF608, SLC1A3, ZNF43, NSF, FGD4, DST, ANKH, NSMAF, NT5DC1, ADAMTS9, UBR1, DNM1L, ALPK2, CPEB4, PRKCQ, SLC28A1, SLC2A11, EGR1, UNC45B, SSPN, ZBTB16, DENND1B, RPL26, VRK2, VGLL4, DNAJC19, NCOA2, NRAP, ARHGAP6, ME1, PKP4, TENM3, NOP58, RPLP0, ZNRF3, CRADD, ZNF197, NCAM1, SF3A3, KLHL29, CHN1, ACSS2, USO1, HDGFL3, NR3C2, ZNF429, PDLIM1, ABLIM2, RPS6KA5, RPS19, USP6, DRC8, VPS41, BRAF, ANKRD1, CDIN1, GPD1, DCAF6, PPP1R2, RASSF5, CPED1, MAP3K14, ADK, ADAMTS17, RPS3, PFKFB2, AKAP13, NEDD4L, CCDC171, FHIP2A, SPPL2A, ABCC1, SFTPD, NAALADL2, CTNNA1, AKAP1, RPL11, GAREM1, CLYBL, COL13A1, UBE2D1, LPL, AUTS2, AFF4, RARB, GNPTAB, SYNE1, FGGY, HMGN3, EFL1, UBXN2B, PCSK6, HECTD1, TNNT3, EPB41L5, CYSTM1, SYPL2, SLC35F5, CCSER2, MANBA, PALMD, BTBD9, UNC13C, NKAIN2, ARHGAP42, TTC23, MEF2D, MTAP, FLNC, CYC1, VWA8, EIF1AX, PLA2G12A, CDC42EP3, SMC6, FAM110B, SERGEF, PTPRG, EMC10, PTCD3, KCNMA1, GPATCH2L, PDE5A, C1QTNF7, SLC43A2, IRF2, FNIP1, HSDL2, MICU3, CDH13, DES, SMPX, MBNL2, ZC3H7A, FNDC3B, NRG2, SEPTIN1, YWHAG, UNC5D, ZNF706, ATP5F1D, BKGD, TRIM13, ZFP64, SCCPDH, RABEPK, CD63, PRR16, CEP128, CNNM1, AEBP2, CCNK, RPS3A, ARPP21, RPS18, STRADB, TAFA2, IGSF11, AAK1, STRIT1, UBAC2, AQP7, RIOK3, MT1X, PFN2, RPL31, TTN, SPDYE21, CD36, MCU, RPS20, SOS1, ATXN10, SORBS1, RPS29, FRAS1, TET1, VPS13A, PRICKLE1, ALMS1, SMCO1, PLGRKT, ARHGAP29, MAST2, NFXL1, ATP6V1H, RBMS3, KAT6A, KDM4C, FBXW4, SMTNL1, LNPEP, TBC1D4, USP24, MACROH2A2, ARHGEF3, STARD13, ESRRB, ITM2B, PRKG1, CLIC5, NNT, NCEH1, KLHL7, ABCA10, ASB10, ICE2, CBL, NFATC3, PFKFB3, LGR5, PHF14, TMEM131L, ZNF490, YBX3, SUGCT, PIK3CB, SLC38A2, MRNIP, GBE1, FOS, SNN, SLC25A24, ACYP2, SH3RF2, XPO1, EXOG, PLEC, NFIA, KANTR, SMARCAD1, SPEN, SLC12A6, SESN1, KIAA1958, IQCK, LYPLAL1, MACF1, RPL10, LRBA, HIBCH, CDC50A, ENGASE, RTTN, PPFIA4, PER3, MFGE8, RPL13, AIG1, TMEM14B, TAS1R1, FAF2, HES1, FBXL17, ZFP36, LRMDA, CDC42BPA, TRAPPC12, SLC3A1, TRPM3, GLCCI1, SAMD4A, KLHL30, OTOGL, LSS, RFC1, ABCB4, CFLAR, TLN2, NKAIN3, BACH2, TYW1B, SQOR, ZNF280D, SLC25A4, TFCP2, SLC16A7, ZNF462, SHLD2, IFITM10, SPATS2, LRIG1, IBTK, ASCC3, ARMC2, ANO6, TBC1D5, IGF2R, NIPSNAP2, GLRX, RPL7, CTBP2, MYCBP2, MYL6B, TPM3, MT-CO2, SCP2, RHOBTB1, RPL29, SPMIP1, PBX1, DAPK2, RPS25, SSH1, WNT9A, CREBRF, STK38, BCO2, RPL23, STK3, PJVK, ARMCX4, RERE, MLLT10, GLUL, C2CD5, MAPT, RTN3, SDC4, UQCRC1, DECR1, PTPRJ, NDUFB11, CCR3
